Paper: PMC2778664
Gene lists read by software from the paper's tables and supplementary files (Rummagene). Names were converted to human gene symbols, whatever the organism studied; row order is not kept.

Column: 1471-2164-10-499.nxml--Unnamed_0
Caption: Since neither VDR nor CYP2**4**  Genes present in at least three of the significant pathways identifiedGene symbolPIK3CBGRB2PLCG2SOS1YSK4MAPK9MAP2K3STAT5BRASAL2
Genes (9): GRB2 MAP2K3 MAPK9 RASAL2 SOS1 PIK3CB MAP3K19 STAT5B PLCG2

Column: 1471-2164-10-499.nxml--Gene
Caption: Since neither VDR nor CYP2**4**  Genes present in at least three of the significant pathways identifiedGene symbolPIK3CBGRB2PLCG2SOS1YSK4MAPK9MAP2K3STAT5BRASAL2
Genes (13): DDIT4 PHLDA1 ZNF276 NUAK1 SLITRK6 ST6GALNAC5 VDR CYP24A1 BMP7 CRABP2 CYFIP2 FOXC1 IFI27L2

Column: 1471-2164-10-499-S2.XLS-AddFile1-Gene_symbol
Caption: reduction of VDR expression did not necessarily de-sensitize cells to the anti-proliferative action of 1,**2**  Additional file 2Differentially expressed genes associated with 1,25D resistance. The spreadsheet table contains a list with a detailed characterization of the genes associated with 1,25D resistance identified by expression arrays analysis considering a FDR <0.05 as significant  Click here for file
Genes (778): KCNJ12 AJUBA DDB2 HADHB HR AMIGO2 ISCA2 IRF3 TOR1B SEC11A SHCBP1L SAMHD1 VAPB EDF1 MKNK1 NFIB CDK18 LANCL2 TUT1 ARHGAP35 ZBTB41 UGGT1 SDR39U1 REEP5 NUP133 NDUFA7 FADD CABLES1 NFASC HLA-C SOCS3 VAT1 PLIN2 NRG1 PHLDA1 SLC30A6 TOP2B PPP1R18 GRIP1 ACP1 TNFRSF18 DEFA6 NDUFS8 CNOT12 CNOT1 FADS2 PTPRC DHX33 TIMM44 MRPL52 EPG5 TBL1X RAB8A MSH4 GNG4 OVOL1 C14orf119 NES PDE6B PKD2 SRF CYP21A2 NDUFA9 PRIM1 EPS8 USP6 DRAP1 C9orf78 CAPG SF3B3 HECTD2 GAN LHX2 SLC19A2 CADM4 SERPINB13 IRX3 DDB1 KIAA1755 STIP1 LIMK2 ABHD5 MRPL54 DDOST ANLN FBXW4 MGAT2 IGHMBP2 EXOSC7 THPO CLCA2 YPEL5 GBA3 ZNF285 RUNX1T1 SPATA9 NOL8 FHIP2B SLC25A24 CHRNA5 ZFYVE27 YTHDC2 RBFOX2 GRM8 CDKN3 CHCHD7 OR10A4 SLC22A23 YBX2 HLA-DPB1 CEP41 SRPK3 ADCY6 CPNE7 PFKFB2 HAUS8 NHSL3 ZNF276 SLC7A1 LGMN TUSC3 ITGB8 ZCCHC17 GRB2 ISM1 MED27 NKX3-1 AFAP1L2 UBQLN2 APBB2 PDLIM2 ETFB DNAJB6 RNPEP SPAG4 CMTM8 PGBD2 SLC39A11 OVOL2 PCNX1 NDUFV3 SLC35A4 EDARADD COPS8 TENT5B HOMER3 ALG10 ZNF263 MECOM VCF2 CYP24A1 KRT24 SPSB2 CDC42EP2 H2BC11 CGGBP1 SLC25A4 CAMK2B MR1 CPT1A ING1 NDRG3 ALDH3A2 CORO2B MTHFS BPGM TNPO1 GNG3 MAN2A1 ATAD1 FKTN FDPS MSL3 PCM1 DDIT4 CAPN12 MBD6 ZDHHC6 PNPLA2 B3GNT6 RPL27 HIBADH HBEGF CCNB2 PCDH9 MAP6 CDK9 TBC1D8 KCTD15 MAPK9 NRIP2 SCD EGFL7 RAB3A SH3RF1 CEP55 PABPC1L C12orf57 TTF1 FGFBP1 CD109 DERL2 TXNL4B EDC4 PRKG2 FKBP8 TNRC6B VPS36 GNAQ SEPHS2 THOC5 RARA OLFML3 DEGS1 GCC2 DCC NMB WDR45B CSNK1G2 SHROOM3 TCEAL3 PSMA7 PASD1 TOB2 MCOLN1 NOMO1 YBX3 CRABP2 COX8A UNC5A EHD4 EXT2 RHBDF2 EIF1 ST6GALNAC5 OAS3 CDC25C VTCN1 ANXA6 ABHD14A TMEM254 LRIG1 CD59 TRMT2A FIBP PIGB NAPG HILPDA MIMS2 EIF4EBP3 XRCC4 RUVBL2 TMEM138 PRDX5 BICRAL MPI MGRN1 POLR2I BOLA1 ZNF395 CHRDL1 DSN1 LRP12 TP53INP1 MSMO1 EIF5 PLP2 AADAT EPN2 MAPKBP1 PTPRF ACOT7 PARP8 ARR3 PSMB5 VIP PARP10 TSPAN4 SLC17A5 ZIC1 ZNF236 BAD NUAK1 TBCEL FOXE3 HDHD3 FOCAD LEPR COQ8B SDCCAG8 RBM18 DFFA ARHGAP5 ATAT1 DGKE GBGT1 VMP1 CLN8 CD99 NCBP1 DMKN SORBS3 CHD4 APLP2 USP28 KCNMB4 TRAF6 PIK3R3 ZNF229 TAB1 ATXN2L HPSE RIGI DENND11 EVI2B CAMSAP3 MARK1 RC3H2 RPL15 KIAA0319L H2AZ2 EDA ATP5MC1 H2BC17 PEX10 GALNT4 STON1 MTRR ECH1 MRPL9 WDR33 TUB HUWE1 OLFM1 NT5DC1 HUS1 RCL1 SIAH1 MPP2 CD302 DEAF1 RAB11B MXD4 NPAS3 POLR2L COG4 TIMM13 ZDHHC24 HSPB6 CFAP91 FGF7 STAT5B HEBP1 ANKS1A CFAP61 AHNAK2 CDC14A TESMIN POLA2 CAPNS1 ECI1 CCNG2 HSDL2 PSMD4 MED26 SAMD11 TTC5 ALDOC MFAP3 TSHZ3 RPS13 NTMT1 LETMD1 KHNYN ZNF283 NKIRAS1 CREB1 HOXC13 NAIF1 TBL1XR1 RPL3 EGFR IFT172 SUPT5H RUFY2 SLCO6A1 FKBP2 LIN52 MALL NAV2 BAG3 OR6A2 UGCG ING4 SLC22A17 ABCB6 AP3B1 SERPINI1 BLNK SLC26A6 SOX4 GFRA2 WDR41 IRF7 F7 TDRKH CYFIP2 ABI2 CLDN16 MIB1 SERHL2 RELA SPAG7 KHDRBS1 RBM3 STXBP3 PCSK9 GDPD3 FASTKD2 CCNI PTPN13 ARHGAP20 CDA BANF2 SBNO2 BLVRB OR8B8 RNF216 F12 KLHL7 NIPSNAP1 ANKRD23 IAPP COMMD9 TAL2 CIB1 GINM1 WNT16 TCTA RBM4 KDELR3 SPI1 THOC6 USP20 ASB14 ANAPC16 ADRB2 PSMC2 DCXR DXO COCH MCRS1 PAWR MDK NFS1 HEXA MZF1 CYP2A13 PPM1L DCBLD2 TFPT HNRNPA3 PIGK UBE2L3 RALB STK10 MAOA THAP11 PDSS2 PGS1 KLK6 UBXN6 ZBTB44 DSCAM CERCAM ANPEP YIF1A TRAPPC1 G3BP1 FAM199X NT5C2 ORC3 ADGRG1 PNRC1 CALB2 USH1C EMP1 POFUT4 TSC2 PLAGL1 DHCR7 FADS3 IGSF3 ATF7IP BDKRB1 ABCC5 LRFN1 XPC BMP1 CA5A PARVA ALDH6A1 PLOD3 PHF19 MBD3 SH2D4A APH1B CCAR2 NDUFB8 USP29 RPIA SPCS3 PFN4 DPEP2 SAP18 PES1 TINCR HELZ2 HRH2 ZNRD2 TREX1 SENP3 SOS1 SYTL5 MYH9 DDO PSMC3 ASB6 PRPSAP1 UGT1A6 H1-0 SLBP MT3 CXCL8 DNAJC14 CDK4 EEF1D SELENOO AOPEP MKNK2 WDR13 IFI27L1 HOOK3 OAZ1 PLA2R1 SMCO4 KIF15 TNKS TPRA1 PTPN3 BCO1 DAPK3 IFI27L2 SEMA3F KLHL10 E2F2 UNC93B1 PPP3CC TMEM59L PDAP1 DTD2 F9 HTRA3 MED28 MFRP CIMAP1A ZNF30 PTPRG DOLK UTP4 ESCO2 ZRANB2 FOXC1 LCK IL1RAPL1 MYO18A GON7 NDEL1 SRD5A3 RBBP6 EMC9 PIK3CB ELF3 ANXA3 INPP4B NANS WNK2 MUC21 SLITRK6 TRMT1 ZNF219 ZNF511 ANXA2 SKP2 FADS1 RPS6KB2 HBS1L TYSND1 CAMK2G LNPK ALG5 HDC TAB2 CFHR4 ODC1 COMT GPR85 ITPR3 RNF170 CTBP1 PPP6C USP3 PRPF4 GPR65 AMN F11 CD3G MEX3D B3GNT3 SULT1C2 UBE3C SUPT16H ARMC7 GLG1 ZNF835 P2RY2 MED24 HLA-A BMP7 RNF11 H3C12 PPP2R3A NR1D2 LMTK2 SPTLC1 COXFA4L3 SCYL1 MAP2K3 SAR1A OXA1L EPHA1 LONRF3 GHITM FANCG SHROOM2 ALG8 EDEM2 ZMAT3 CA12 HPRT1 KLC1 TXN2 POLG CFAP263 PLCG2 TRIB2 OMA1 CACNB4 DNMT3B RNF44 BMF ABLIM1 FCRL5 MICALL1 ATP6V0A2 TMEM181 SPSB4 POLE3 RAN GSTO2 NPTN HLA-B ANAPC2 PAOX STX11 PSMB7 VPS13B CALR MARK2 MAN2B2 SIL1 RASAL2 SERTAD1 ADAM7 WDR5B ZMIZ1 RNASEH2C SERPINE1 FOXE1 WWP2 C19orf25 SLCO3A1 MTSS1 SLC20A1 WBP1 DNAJC2 MED1 SPOUT1 TACC2 PRKAA1 MRPL58 TOR1AIP1 ACTRT2 SKI CLCF1 TTLL5 RHOV CSTF2T ACY3 UNC5CL MFAP2 NEU1 DOP1A NUBP2 ARHGAP18 PSMA4 N4BP3 GALE ENTPD4 TMPRSS3 DDI2 TOR1A CACNG7 ATP12A SMARCD1 OR2J2 ISG20 ZNF282 ERP44 FHIT STX5 EP300 AIMP2 AKR7A2 ZNF83 SELPLG MUC1 XIRP1 ZNF473 PGRMC2 C19orf53 DUT COX6C MTRF1 DCLK1 CCR8 C21orf91 ZMYND8 INPP5J TOMM34 PTMS PPP1R7 BTAF1 FSTL3 NLRC4 QSOX2 ARHGEF10 GPAA1 SLIRP NINJ1 PCP2 DCTN2 OGG1 SFN TULP2 UQCRH PDE6D HERC1 EIF3F GAS2L1 SLC25A29 CHRNE E4F1 PRLR HIGD1B TMEM41B DNAJC21 TMED9
